Gene lists read by software from the paper's tables and supplementary files (Rummagene). Names were converted to human gene symbols, whatever the organism studied; row order is not kept.

Genes (224): ABCB5, ABLIM3, ADAM19, ADAMTSL3, ADCY5, ADGRG6, ADORA1, ADRB2, AFAP1, AGER, AGMO, AHNAK, AIMP1, AMZ1, AP3B1, ARL15, ARMC2, ASIC4, ASPSCR1, ASTN2, ATAD2B, BACH2, BCAS3, BCHE, BCL2L11, BMF, BMP6, BOP1, BTBD1, BTC, C1GALT1, C1orf54, CABLES1, CACNA2D3, CCDC69, CCDC91, CDC123, CDKAL1, CFDP1, CHRM3, CHRNA3, CHRNB4, CIB4, CISD3, CLDN7, CLEC16A, COMTD1, CPSF2, CRADD, DCC, DDX5, DENND2D, DHDDS, DMWD, DNAH12, DNLZ, DOCK9, DSP, DST, DYSF, EEFSEC, EFCAB5, EFEMP1, EML4, EMSY, ETS1, EYA2, FADS1, FAF1, FAM13A, FAM168A, FAM227B, FBXL20, FGD6, FKBP4, FOXP1, FRAS1, FTO, GLIS3, GRIN2A, GSDMB, GSTCD, HFE, HLA-B, HLA-DPB1, HLA-DQA1, HMCN1, HSPA4, HTR4, HTRA1, ID4, IER3, IFT38, IGF1, IGF2BP2, IL13, IL33, IL33R, IL4R, ITGA1, ITGAV, ITGB8, ITPK1, JAZF1, JMJD1C, KANSL1, KCNQ5, LCT, LINGO1, LMOD1, LOX, LPP, LRMDA, LRP1, LTBP4, ME3, MECOM, MET, MFAP2, MFHAS1, MGA, MICA, MICAL3, MMP15, MN1, MSRB3, MTCL1, MTHFSD, MYPN, NCOR1, NDFIP1, NEXN, NOL4L, NPIPB7, NPNT, NR5A2, NRROS, OR5V1, OVOL1, PAPPA, PARD3, PARVA, PHB1, PHF13, PIK3C2B, PPP6R2, PRDM11, PTCH1, QSOX2, QTRT1, RAB5B, RALGPS2, RARB, RASGEF1C, RASSF3, RBMS1, RBMS3, REC114, RFX3, RIN3, RING1, RNF220, RORA, RPAP1, RPS26, RREB1, RRP15, RSRC1, RUNX1, RUNX3, SEC24C, SFTPD, SH2D7, SKAP2, SLC14A2, SLC1A2, SLC2A12, SLC7A10, SLMAP, SMAD3, SNRPF, SPAG17, SPATA9, SPATS2L, SPMIP8, SPPL2C, STAT6, STN1, SUCLG2, SYN2, SYN3, TEAD1, TEKT5, TENT4B, TESK2, TET2, TGFB2, THRA, THSD4, TLR1, TMEM232, TNPO1, TNS1, TNXB, TOP2B, TRIM26, TRIP11, TSEN54, TSHZ3, TSLP, TSPAN14, TSPAN8, TUBB, UQCC1, USP3, VGLL4, VRTN, WWOX, ZBTB38, ZFP82, ZGPAT, ZKSCAN1, ZMIZ1, ZNF337
Column: mmc2.xlsx-TableS1-Unnamed_4

Genes (55): ANGPT1, ANKRD35, APBA2, ATM, BCL11B, BTN3A2, C11orf24, CASP6, CFAP20DC, COQ8A, CSTF1, DDX42, EIF1AY, GSDMB, GSTM1, H4C13, HEATR5B, HLA-A, HLA-DQA1, HLA-DQB1, HLA-DQB2, HLA-DRB5, HLA-G, IER3, ILF3, IMMT, ITGA6, KCTD13, LDLRAP1, LRCH1, MAP3K9, NELL2, NISCH, NMT1, NSG1, ODF2, PTPN1, RAB6B, RBL2, RBM17, RGPD5, RNF5, RPS26, SLC22A5, SLC44A4, SNPH, STARD10, TCF19, TGS1, TTC24, VARS2, ZBTB21, ZC3H13, ZFP57, ZSCAN23
Column: mmc2.xlsx-TableS5-Table_S5_Differential_gene_expression_by_GRS; mmc2.xlsx-TableS5-Unnamed_1

Paper: PMC11905855
